Paper: PMC11988096
Source: Rummagene, which extracts columns of genes from supplementary tables. Genes are given as human symbols even where the study used another organism, and not in the table's order.

Column: cells-14-00501.nxml-Table_3-Gene
Genes (8): CASP9 COL8A1 CXCL1 CYB5R3 E2F1 FAP SERPINE1 VEGFD
